Paper: PMC10926146 (part 6 of 8)
Gene lists read by software from the paper's tables and supplementary files (Rummagene). Names were converted to human gene symbols, whatever the organism studied; row order is not kept.

Column: mmc4.xlsx-DEDGs-Differentially_expressed_driver_genes_DEDGs_in_LGG_and_GBM_subtypes
Genes (460): ABCA4, ABCC10, ABCC4, ABCC9, ABL2, ACAD8, ACER2, ACOT11, ACSS1, ADAM22, ADAM23, ADAM28, AGL, AHNAK, AKAP9, ALDH4A1, ANK1, ANK3, ANKHD1, ANKHD1-EIF4EBP3, ANKRD28, ANKRD36, ANKRD44, ANKS1A, ANO7, ANTXR1, ANXA1, APBB2, ARHGAP30, ARHGEF10L, ARHGEF11, ARHGEF16, ARHGEF2, ARHGEF9, ARID1B, ASNS, ASPHD2, ATCAY, ATF7IP, ATP2B3, ATRX, AVL9, BCAS1, BCL9L, BCORL1, BFSP1, BICD2, BIN1, BIRC6, BLTP1, BMP1, BNIP2, C1QTNF1, CACNA1A, CACNA1D, CACNA1E, CACNA1H, CACNA1I, CACNA2D4, CADPS2, CALN1, CAMSAP1, CARMIL1, CCDC136, CCDC66, CCDC88B, CCDC88C, CCNF, CCNG2, CCNJL, CDC14A, CDC14B, CDC42BPA, CDH23, CDH24, CDHR1, CDHR3, CDK11B, CEP170, CEP97, CHD2, CHEK2, CHST15, CIT, CLIP1, CNKSR2, COBL, COL4A1, COL4A5, COL4A6, CRAMP1, CRB2, CRTC1, CTNNA3, CTNS, CXXC4, CYTH1, DAPK1, DCAF8, DCHS2, DDR2, DDX31, DDX5, DEPDC5, DGKH, DHX16, DIP2A, DLG4, DNAH1, DNAH10, DNAJC7, DNMT3A, DNMT3B, DOCK8, DPP10, EGFR, EHMT1, EIF1AX, ELAVL2, ELF3, ELMOD3, ELP2, EML2, EPB41L3, EPHA10, EPHA3, EPS15L1, ERAP2, ERC2, EVI2B, F8, FAM120C, FAM135B, FAM78A, FARP1, FAT1, FAT3, FAT4, FBXL18, FBXW7, FGD3, FGFR4, FLNB, FLT4, FLYWCH1, FUBP1, FYB1, GABRB2, GIGYF1, GLIS3, GOLGA3, GPBP1, GPRC5C, GRIN2C, GSDMB, HCK, HECW1, HEPH, HERC2, HLA-A, HLA-C, HLA-DOA, HNRNPH1, HRH3, IDH1, IER3, IFI16, IFRD2, IL16, INCENP, INF2, INPP5F, INPP5J, IQCN, IRAG1, ITGA3, ITGB4, ITGB8, ITIH4, ITPR2, JAG1, JAKMIP1, JAM2, JAML, JMJD6, KALRN, KCNK10, KCNT2, KDM2B, KDM4C, KDM6A, KIF13B, KIF1A, KIF24, KIF26B, KIF3A, KIF7, KLHL13, KMT5B, KSR2, LAT, LIFR, LLGL2, LMF2, LONRF3, LRRC17, LRRCC1, LSM14B, LTA4H, LTBP1, MAML3, MAP3K13, MAP7D2, MAPK9, MAPKAPK5, MAPRE2, MARF1, MAST1, MAST3, MAX, MCF2, MCM9, MDC1, MDGA2, MED23, MGAT4A, MGRN1, MICAL3, MKNK2, MLLT3, MPP7, MPZ, MS4A4A, MSR1, MTCP1, MUC1, MYCBP2, MYH11, MYH14, MYO10, MYO16, MYO18A, MYO5A, MYO7B, MYOF, MYT1, NBEAL2, NBPF10, NCAN, NCOA6, NCOR1, NDE1, NEB, NEDD4L, NFATC1, NFATC4, NFX1, NKAIN2, NKRF, NLRP1, NOP14, NOTCH1, NPAS3, NR3C2, OAZ3, OBSCN, OBSL1, ODAD1, OGT, OPCML, OTOF, OTUD4, PADI2, PANX2, PAPPA2, PARG, PCDH19, PCDH7, PCDHA1, PCDHA2, PCDHA3, PCDHA4, PCDHA6, PCDHGA2, PCDHGA5, PCLO, PCMTD1, PDE1A, PDE1C, PDIA6, PDK3, PEG3, PELP1, PFKFB3, PI4KA, PIK3CA, PIK3R1, PITPNM2, PLAC9, PLAG1, PLB1, PLBD2, PLCB2, PLCG2, PLCH1, PLCH2, PLEKHA8, PLOD1, PLXNB3, PNMA3, PNPLA7, POLD1, POLE, POU2F1, PPIL2, PPIP5K2, PPP2R2C, PRCP, PREX1, PRICKLE4, PROM1, PRR12, PSD, PSD3, PSMC6, PTPRB, PTPRD, PTPRU, PTPRZ1, PURG, RAB15, RBM33, RBPJ, RENBP, REV3L, RGMA, RGPD3, RIMS2, RIPOR1, RNF150, RNF175, RNF8, RNGTT, ROCK2, RPS6KA1, RREB1, RTEL1, RUNX2, RUNX3, RUSF1, RYR2, SANBR, SBF1, SCIN, SCN1A, SCN2A, SCRN1, SDK2, SEC16A, SEL1L3, SELPLG, SEMA3C, SEMA6C, SENP2, SESN3, SETD2, SEZ6L2, SGCD, SGIP1, SH2D3C, SH3BP2, SHFL, SIPA1L2, SIRPA, SKP2, SLC13A3, SLC16A5, SLC44A5, SLC45A4, SLF1, SMC6, SMTN, SNED1, SNPH, SNX7, SP100, SPAG8, SPEF2, SPEN, SPHKAP, SPMIP6, SPTAN1, SPTB, SPTBN2, SPTBN4, SRGAP1, SRRM1, ST6GAL2, STXBP2, SYNE1, SYTL4, TAGLN2, TBC1D9, TEAD1, TET2, TIAM2, TMEM47, TNRC18, TNXB, TP53, TP53BP1, TPM2, TRANK1, TRIM7, TRPC3, TSC2, TSHZ1, TTC12, TTC17, TTLL3, TTN, TULP4, TYRO3, UBR3, UNC13A, UNC13B, UNC5D, UPF3A, USH2A, USP15, USP16, USP20, UTRN, VAV1, VPS13C, VPS8, WASF3, WDR24, WDR27, WSCD2, ZDBF2, ZDHHC11, ZFAND2B, ZFP37, ZFYVE19, ZGLP1, ZIC4, ZNF276, ZNF30, ZNF41, ZNF618, ZNF638, ZNF706, ZNF717, ZNF814, ZNF827, ZNF841, ZNF875, ZNF91, ZSCAN18

Column: mmc4.xlsx-DEDGs-Unnamed_1
Genes (318): ABCA8, ABI3BP, ACOT9, ADAMTS2, ADD2, AFF2, AGAP5, AKAP13, AKAP9, AMOT, ANAPC7, ANKAR, ARHGAP32, ARID1B, ARPP21, ASPHD2, ASPNAT, ASPSCR1, ATE1, ATP2B3, ATRX, ATXN2L, AURKC, AXL, BACH2, BARD1, BLTP1, BMERB1, BRSK2, BTN2A1, C11orf68, C6orf136, CACNA1G, CACNA1H, CADM2, CAMTA2, CAND2, CARD16, CATSPERE, CBARP, CCDC149, CCDC40, CCDC88C, CD163, CEP135, CEP78, CERKL, CHD5, CHEK2, CHN2, CIC, CMTM1, CNKSR2, CNOT6L, CNTFR, CNTN4, COBL, COL3A1, COL4A5, CPLANE1, CRIP3, CSMD3, CSNK1G1, CTTN, CXCR4, DCAF6, DDX5, DENND4B, DIAPH2, DLG1, DNAH1, DNAH10, DNAJC7, DOCK8, DOP1A, DPP10, EGFR, EHMT2, ELN, EP400, EPHA4, ETV3, EVI2B, EWSR1, EYA3, F8, FADS2, FARP1, FAT1, FAT3, FAT4, FBXO24, FILIP1, FLNB, FLOT1, FMR1, FOXJ2, GABRB2, GAS6, GK, GLIS3, GNE, GRIA3, GRIK2, GRIPAP1, GTF2H4, HDAC6, HECW1, HELLS, HHAT, HHIP, HIPK1, HK1, HLA-DMB, HLA-DOA, HNRNPL, HSPA4L, HSPB8, IDH3B, IGF2BP2, IL16, INF2, INO80D, INPP5A, IQSEC3, ITPR1, ITPRID2, ITSN1, KANK2, KIAA1328, KIF13B, KIF24, KIF26B, KMT5B, L2HGDH, LARP4B, LATS2, LEKR1, LETM2, LMTK1, LMTK2, LRFN1, LRIG3, MACF1, MAGEL2, MAML1, MAML3, MAP3K3, MAPK8, MARK2, MCF2, MCF2L, MID2, MPHOSPH9, MRS2, MTHFR, MYBBP1A, MYCBP2, MYH11, MYH14, MYO10, MYO18A, MYO5A, MYO9A, MYT1, N4BP2L2, NAV3, NBPF10, NBPF14, NCKAP5, NCOR1, NEB, NEDD1, NEDD4, NEURL4, NGDN, NGEF, NHS, NLGN3, NLRP1, NOTCH1, NOTCH3, NRDC, NRXN3, NSUN5, NWD1, OBSCN, OGA, OGT, OTUD4, PADI2, PARP14, PARP2, PARVB, PCBP4, PCDH19, PCDHGA9, PCDHGC3, PCF11, PCLO, PCMTD1, PCNX2, PDE2A, PDE4DIP, PDHA1, PDLIM7, PDXDC1, PHF20L1, PHF21A, PIAS3, PIK3R1, PLCG2, PLCH1, PLEKHA1, PLIN4, PMFBP1, PNMA3, POC5, PPAN, PRCP, PREX1, PTPRD, PTPRF, PTPRK, QKI, R3HDM2, RAB34, RAP1GAP2, RAPGEF6, RARG, RBMS3, RBP1, REPS1, REPS2, RFX4, RGPD3, RIN2, RNPEP, RSKR, RTEL1, RUSC1, RYR2, SBF1, SCMH1, SCN1A, SCN2A, SCYL3, SDHC, SEC14L1, SELENOI, SETD2, SEZ6, SEZ6L2, SH2D3C, SH3GL3, SH3TC2, SIM2, SIPA1L2, SLC38A6, SLC45A4, SLC4A11, SLC9A1, SLIT1, SLIT3, SMAD3, SMAD9, SMCHD1, SNED1, SP100, SPAG8, SPTB, SPTBN4, SYNE2, SYNJ1, SYNM, TACC2, TADA2A, TBC1D9, TBX15, TBXAS1, TCF7L2, TDRD3, TEAD1, TESK2, TEX14, TGFBR2, TIAM2, TP53, TPM1, TRANK1, TSC1, TSPOAP1, TTC12, TTYH3, UAP1, UBN2, USH2A, USP24, USP35, USP36, UTRN, VAV2, VPS13C, VSIG4, WDR1, WDR33, WDR49, WNK2, ZC3H12B, ZDBF2, ZNF256, ZNF41, ZNF451, ZNF485, ZNF567, ZNF667, ZNF749, ZNF776

Column: mmc4.xlsx-DEDGs-Unnamed_2
Genes (425): ABCA1, ABCC10, ABCC9, ABI3BP, ABLIM1, ACACB, ACSS1, ADAM11, ADAM28, ADAMTSL4, ADARB1, AFAP1L2, AFDN, AFF2, AGAP2, AGL, AHI1, AKAP13, AKAP3, AMOT, ANK1, ANK3, ANTXR1, ARHGAP25, ARHGAP4, ARHGEF10L, ARID1B, ARMC9, ATF7IP, ATP13A1, ATP2B2, ATP2B3, ATP7A, ATP8B2, ATXN2L, BCLAF3, BICD2, BLTP1, BNIP2, BPTF, BRD8, BRF1, BRSK2, BTG3, BTN2A1, C16orf86, CACNA1E, CACNA1G, CACNB2, CADM1, CADPS2, CALN1, CAMK1D, CAMK2D, CAPS2, CARMIL2, CBARP, CBLB, CCDC15, CCDC22, CD163, CDC14B, CDH23, CDK16, CECR2, CEP97, CHAC1, CHEK2, CHST15, CIC, CIZ1, CLK4, CMYA5, CNTLN, CNTN1, COBL, COL21A1, COL3A1, COL4A1, COL4A5, COL4A6, CPS1, CRTC1, CRY2, CSMD3, CTNNA2, CUL4A, CUL7, DCC, DCHS2, DCLK2, DDIT3, DDR2, DDX11, DDX17, DENND1B, DIDO1, DIP2A, DLG2, DLG3, DMPK, DNAH1, DNAH10, DNAJC21, DNAJC6, DNMT3A, DOP1A, DOT1L, DPP10, DUSP5, ECE1, ECM1, ECPAS, EDA, EDEM2, EGFR, EIF2B4, ELAPOR2, EML5, ENOSF1, ENPP2, EPB41L3, EPHA4, EPHA7, ERCC1, ESR2, F8, FAM124B, FAT4, FBRS, FBXL18, FBXO36, FGD3, FGD5, FGFRL1, FILIP1, FLNB, FLYWCH1, FNBP1, FOXD4, FRY, FUBP1, FUT8, GFAP, GLIS3, GPM6B, GRB10, GRIA3, GRIPAP1, GRM1, HARS1, HCK, HCLS1, HDAC6, HEPH, HERC1, HERC3, HK1, HK3, HPS1, HSPA4L, IDH2, IFRD2, IL18, INO80B, INPP4B, INTS3, ITIH4, ITPR1, ITPR2, ITPRIPL1, ITSN1, JAG1, JAK3, JHY, JMJD1C, KALRN, KCNAB2, KCNK10, KCNQ2, KCNT2, KDM4C, KIAA1549, KIF20B, KIF24, KIF26B, KLC1, KLHL13, KLHL5, KNDC1, KSR2, LAMP2, LATS2, LIG3, LMF2, LMLN, LMO7, LMTK3, LRIG3, LRP3, LRRCC1, LRRK1, LRRTM4, LTBP4, MAGEE1, MAGI3, MAGIX, MAML3, MAP2K3, MAP3K13, MAP3K4, MAPK12, MAPK8IP3, MARK2, MAST2, MAST3, MATN2, MAX, MBD1, MCTP1, MED12L, MED23, MED24, MICAL1, MINK1, MPHOSPH8, MRO, MTFMT, MYBBP1A, MYH11, MYO19, MYO5A, MYO7B, MYO9A, MYOF, MYT1, NAIP, NAV3, NBPF10, NBPF9, NCOA6, NCOR1, NEB, NFASC, NHEJ1, NISCH, NLGN3, NLRP1, NOP2, NOS1AP, NOTCH1, NOTCH3, NPAS3, NRP2, NT5DC2, NTNG1, NUAK1, NWD1, OBSCN, OGT, OLFML2A, OSBP2, OTOF, OTUD4, OTUD5, OVGP1, PADI2, PARVB, PCDH7, PCDHA3, PCDHA7, PCDHGA5, PCDHGA6, PCDHGC5, PCLO, PCNX2, PCSK6, PDE2A, PDGFA, PDHA1, PDZD7, PDZRN3, PDZRN4, PEA15, PGF, PHGDH, PHRF1, PI4KA, PIK3CA, PIK3R1, PLCB1, PLCB2, PLCB4, PLCH1, PLCL1, PLEKHG5, PLEKHM3, PLIN4, PLXND1, PNKP, PNMA3, PPFIA4, PPHLN1, PPM1L, PRKAA1, PRKCG, PRKD1, PRPF39, PRR12, PSD3, PSMD5, PTK2B, PTPRJ, PTPRK, PTPRU, RAF1, RALGAPA2, RALGDS, RALYL, RAPGEF6, RASA1, RASIP1, RBM26, RBM47, RBPJ, RENBP, REPS1, REPS2, RFX3, RGPD3, RHBDF1, RIC3, RNF112, ROBO1, RPF2, RPS6KA4, RUFY2, RUNX2, RYR2, SAMSN1, SBF1, SCN2A, SCN8A, SCYL3, SDK2, SDR39U1, SEC14L1, SEC23A, SEMA6D, SETD2, SEZ6L2, SH3BP5L, SH3KBP1, SHANK1, SHF, SHPRH, SLC22A5, SLC25A39, SLC37A3, SLC39A13, SLC44A3, SLC4A8, SLIT1, SMARCD2, SNRNP40, SNX18, SPHKAP, SPTBN2, ST6GAL2, SVEP1, SYBU, SYK, SYNE1, SYNJ1, TANC2, TBXA2R, TCOF1, TEAD1, TET2, TEX14, TIAM1, TLR1, TMEM120B, TMEM131L, TMEM216, TNFRSF11B, TNRC6C, TNXB, TP53, TP53BP1, TRIM9, TRIO, TSPOAP1, TTYH3, TXNDC11, UBE4B, ULK2, UNC13A, UNC13B, UPF1, USH2A, USP24, VAV1, VDAC2, VPS13A, VPS13C, VWF, ZCCHC12, ZDHHC11, ZFHX4, ZMYM6, ZNF177, ZNF182, ZNF217, ZNF318, ZNF441, ZNF493, ZNF618, ZNF638, ZNF688, ZNF706, ZNF709, ZNF717, ZNF91, ZSCAN18

Column: mmc4.xlsx-DEDGs-Unnamed_4
Genes (424): ABCA3, ABCC10, ABCC4, ABCC9, ABCG1, ABI3, ABLIM3, ACAD8, ACE, ACTN1, ADISSP, AFDN, AHNAK2, AKAP9, ANK1, ANK2, ANKAR, ANKRD35, ANKS6, AQP1, ARHGAP21, ARHGAP6, ARHGEF11, ARID4A, ARID4B, ARL6, ARSD, ATAD3B, ATP13A2, ATP2B2, ATR, ATXN2L, BASP1, BCLAF3, BCORL1, BLTP3A, BNC2, BPTF, BRD10, BRD8, BRD9, C1S, C2CD2L, CA11, CACNA1C, CACNA1D, CACNA2D4, CADPS, CAMKK1, CAND2, CANT1, CAPS2, CARD16, CARD6, CARMIL3, CC2D1B, CCDC157, CCDC68, CCDC8, CD163, CD209, CD248, CD36, CD53, CD93, CDAN1, CDC42BPB, CDK5RAP2, CDYL2, CEP97, CHTF18, CILP, CKB, CLEC1A, CLIC5, CNKSR2, CNNM2, CNTN4, COL1A2, COL3A1, COL4A1, COL4A4, COL5A1, COL6A2, COL6A3, COLQ, CPLANE1, CRTC1, CSMD1, CYP27B1, CYREN, DCLK2, DENND1B, DENND2A, DENND2C, DENND5B, DEPDC5, DGKD, DGKZ, DLG1, DLL1, DNA2, DNAH9, DNMT3B, DOCK10, DOCK5, DOCK8, DOP1A, DST, DTNB, DTX4, ECPAS, EDIL3, EGFR, EHMT1, EIF1AX, ELMO1, EMILIN1, ENG, ENO2, ENPP2, EP400, EPB41, EPB41L3, EPHB2, ERC1, ERN1, ESRRG, EXOSC9, FAM124B, FARP1, FAT3, FBXL18, FBXO38, FBXO41, FGF14, FKBP8, FKBP9, FLNA, FNIP2, FOXJ2, FRY, FUT1, FZD9, GABBR2, GALNT14, GAS7, GBP1, GCNA, GLS, GLT8D2, GPR85, GRIA3, GRIK3, GRM3, GRM6, GSDMB, GTSE1, GUCY1A1, HCK, HDAC6, HEY2, HHIP, HUWE1, IDE, IFITM1, IFT172, INO80C, INPP5J, INTS10, IQCH, IQSEC1, ITGAX, ITIH4, ITM2C, ITPR1, ITSN1, JAG1, JAKMIP1, JMJD1C, JMJD6, KCNH2, KCNH8, KCNQ1, KCTD16, KIDINS220, KIF17, KIF1A, KIF20B, KIF26B, KIF5C, KLF10, KLHL4, KRT18, LAMA1, LAMP2, LCOR, LILRB4, LLGL2, LRIG1, LRP2, LTBP1, MACF1, MAML1, MAP3K13, MAP3K6, MAP3K7, MAPKBP1, MDC1, MECOM, MEF2D, MEGF11, MELTF, MGMT, MIB2, MITF, MTMR3, MTUS1, MTX3, MYH11, MYH14, MYLK, MYO10, MYO18A, MYO1B, MYSM1, NAALAD2, NAIP, NAV3, NBPF10, NCOR1, NEURL4, NF1, NFATC1, NHS, NLRP3, NPM1, NPTX2, NR2C1, NR4A1, NRF1, NRP1, NSD1, NSD2, NUP153, OBSCN, ODAD1, OSMR, OTUD4, P2RY13, P4HTM, PALM, PANX2, PAWR, PCDH15, PCDH7, PCDHB7, PCDHGA12, PCDHGA2, PCDHGB2, PCID2, PCLO, PCMTD1, PDE1A, PDE3B, PDHA1, PEX5L, PGBD2, PHRF1, PIAS3, PIF1, PIK3CA, PIK3R5, PISD, PKD2, PLCB2, PLCH1, PLCL1, PLEKHA5, PLEKHG5, PLEKHM2, PLEKHO1, PNPLA7, PODNL1, POGLUT3, POLD4, POLR2A, PRICKLE4, PRPF3, PRPF40B, PSD, PTCH1, PTK6, PTPRD, PTPRM, PTPRZ1, RAB11FIP1, RADIL, RALGAPA1, RALGAPA2, RANBP10, RASA1, RASSF2, RBBP8, RBM47, RBMS3, RFX4, RFX7, RGPD3, RHBDD2, RHBDF2, RHBDL1, RIMBP2, RNF32, RNF38, RNFT2, RPS6KA3, RPSA2, RTN2, RTTN, SAMD9, SCN3A, SERPINA1, SETD2, SFI1, SFRP1, SGSM1, SHPRH, SIGLEC10, SIPA1L2, SLC12A4, SLC14A1, SLC16A10, SLC16A5, SLC17A7, SLC19A1, SLC4A5, SLC9A7, SLF2, SLK, SMG7, SMTN, SNRK, SOX6, SP110, SPEG, SPRY3, SPTAN1, SRF, SRRM2, ST3GAL6, STEAP2, STRN3, STX7, SUCLG2, SULT1C4, SV2B, SYBU, SYN3, SYNE1, SYP, TAF4B, TBC1D8, TBKBP1, TCF3, TEAD1, TEF, THBS1, TIAM2, TLR4, TLR9, TNRC6C, TNS1, TP53, TPX2, TRANK1, TRIM38, TRO, TRPM2, TSHZ3, TSPAN9, TSSK4, TTN, TTYH1, TUSC3, TYSND1, UBFD1, UBR4, UCKL1, ULK2, UNC5A, UNKL, VAV1, VPS13B, VPS50, VPS53, VPS8, VWCE, VWF, WDR27, WDR90, WNK2, XK, YEATS2, YOD1, ZAP70, ZCCHC14, ZDHHC11, ZFP82, ZIC4, ZNF10, ZNF182, ZNF274, ZNF407, ZNF419, ZNF429, ZNF442, ZNF493, ZNF618, ZNF638, ZNF653, ZNF829, ZNF875, ZNF91

Column: mmc4.xlsx-DEDGs-Unnamed_5
Genes (550): AASDH, ABCA8, ABCB8, ABCC4, ABCC9, ABI3BP, ABTB1, ACACA, ACTN1, ACVRL1, ADAM12, ADAM22, ADAP1, ADD1, ADD2, AFDN, AGAP2, AHNAK2, AIF1, AKR1C2, ALDH1A1, ALDH1L2, ALPK1, ALPK3, AMPH, ANK1, ANK2, ANKRD36, ANKS1B, ANO7, AP3D1, APBA1, APBB1, ARHGAP25, ARHGEF7, ARID1B, ARIH1, ARSD, ASXL1, ATF7IP, ATG4D, ATM, ATP11B, ATP13A2, ATP2A3, ATP2C2, ATP8A1, ATRX, AXL, B3GNT2, B4GALNT3, BARD1, BAZ2A, BFSP1, BLTP1, BRCA1, BRD4, BRSK1, BRWD1, BSN, BTK, BTN3A2, CACNA1D, CACNA1E, CACNA1G, CACNB3, CADM2, CADPS, CADPS2, CALCOCO1, CALN1, CAND2, CAPS2, CASKIN1, CASS4, CBARP, CCDC138, CCDC22, CCDC66, CCHCR1, CD163, CD36, CD37, CD8A, CD99L2, CDH23, CDH5, CDHR3, CDYL2, CELF4, CENPF, CEP350, CHD8, CHGB, CHN2, CHST5, CIT, CKAP5, CLASP1, CLCN6, CLIC5, CLIP1, CMBL, CNN2, CNTLN, CNTN1, COBL, COL11A1, COL12A1, COL1A1, COL4A4, COL4A5, COL6A2, COL6A3, CPS1, CPT1A, CRLF1, CRTAC1, CSF2RB, CSKMT, CSMD2, CTBP2, CTTN, CX3CR1, DAB2IP, DCHS2, DCX, DDX11, DDX17, DDX60, DENND2A, DGKI, DHX30, DHX34, DICER1, DIP2A, DLEC1, DLG4, DNAAF9, DNAH1, DNAH10, DNAH17, DNAH7, DNAJC6, DOCK10, DOCK2, DOCK8, DSC2, DST, DSTYK, EBF1, ECM2, EGFLAM, EGFR, EHMT2, EIF3L, ELAPOR2, ELMO1, EML2, EML5, ENO3, EP400, EPB41L3, EPC1, EPHB1, ERCC1, ERCC6L, ESR1, ETV5, EVI2B, F13A1, F8, FAM13A, FAM13B, FAM181A, FAT4, FBLIM1, FBXL19, FBXO22, FBXO31, FGD2, FGD3, FGD5, FGFR3, FILIP1L, FKBP10, FKBP9, FLI1, FLNA, FLNB, FLRT1, FLT4, FN1, FOSB, FOXJ1, FSTL1, FXR2, GABRB2, GABRB3, GAK, GCK, GGT5, GIGYF2, GIMAP5, GLS, GOLGA3, GOLGA6L10, GPR137, GPR153, GPR17, GPRASP2, GRAMD1B, GRAMD2B, GRB10, GRIA2, GRK3, GRM3, HCK, HCLS1, HEATR3, HERC1, HERC2, HHIPL1, HLA-DOA, HMCN1, HSPG2, HUWE1, HYI, ICAM1, IDUA, IFI16, IL1R1, IL4I1, INPP5A, INTS6L, ISCU, ISLR, ITGA4, ITGAX, ITGB2, ITGB4, ITPR1, ITSN1, JAG1, KALRN, KCNK10, KCNT2, KCTD7, KDM2B, KIAA1549, KIAA1958, KIF13A, KIF1A, KIF21A, KIF7, KIT, KLF7, KLHL13, KLHL4, KRAS, LAIR1, LAMC3, LARP1B, LAS1L, LCAT, LMO7, LMTK1, LONRF3, LRIG1, LRP1B, LRP3, LRP5, LRP8, LRRK1, LSM14B, LYST, LZTR1, MADD, MAG, MAGEE1, MAML3, MAP3K6, MAP3K9, MAPKBP1, MAST1, MATN2, MATR3, MBD1, MCM2, MDC1, MECOM, MGAT5B, MIA3, MICAL2, MPDZ, MS4A6A, MS4A7, MTA3, MTMR1, MUC20, MUS81, MYCN, MYOM1, MYOM2, MYSM1, NADSYN1, NALCN, NAPB, NBEAL2, NCAN, NCAPH2, NCKAP1L, NCKIPSD, NEB, NF1, NFX1, NHLRC2, NIPAL4, NIPBL, NOL9, NOP56, NPRL2, NRF1, NRXN1, NTNG2, NTRK3, NYNRIN, OBSCN, ODF2, ODF2L, OGG1, OGT, OLFML2A, OLIG2, OTUD5, P4HTM, PACS1, PAN3, PAOX, PAQR3, PARP12, PASK, PCBP3, PCDH18, PCDH19, PCDHB11, PCDHB13, PCDHGA4, PCLO, PDE3A, PDE4DIP, PDP2, PDZD7, PDZRN3, PEG3, PHF12, PHF20, PHF8, PHLDB2, PHRF1, PIAS1, PID1, PIK3C2B, PIK3CA, PIP5K1B, PLAG1, PLB1, PLCB1, PLCG2, PLCL1, PLD2, PLEC, PLEKHG2, PLEKHM3, PLXNB3, PNMA8B, PNPLA7, POLRMT, POM121C, PPFIA2, PPM1L, PPP2R1B, PRAG1, PRDM15, PREX1, PREX2, PRIMA1, PRKX, PRMT2IP, PRP4K, PRR12, PRR16, PRRT1, PSD3, PSD4, PTEN, PTK2B, PTPN6, PTPRB, PTPRD, PTPRU, PTPRZ1, PUM1, PYGB, QTMAN, RAB11FIP2, RAI1, RAPGEF6, RBM47, RC3H2, RELN, REPS2, REV3L, RGPD3, RGS4, RGS9, RHBDL3, RIBC1, RIMBP2, RIN3, RIPOR1, RPGR, RPS6KA5, RPSA2, RREB1, RSKR, RUFY3, SARS2, SCNN1D, SEC16A, SECISBP2L, SEMA3C, SEMA6D, SERPINA1, SERPINE1, SETBP1, SETD2, SEZ6L2, SGO2, SHANK3, SIPA1L1, SIPA1L2, SIRT5, SKAP2, SLC12A5, SLC22A5, SLC27A1, SLC45A4, SLC4A10, SLC4A2, SLCO2B1, SLF1, SLIT1, SLMAP, SMAD3, SMARCA4, SMG5, SNAP25, SNX14, SOAT1, SOCS5, SORCS3, SOX6, SPATS2L, SPRY4, SPSB1, SPTBN1, SPTBN4, SRGAP3, SSH1, ST8SIA3, STAMBPL1, STXBP5L, SVEP1, SYNE1, SYNE2, SYTL4, TAFA5, TBC1D8, TBC1D8B, TBC1D9, TDP2, TEK, TES, TLCD5, TMEM131L, TNKS, TP53, TPRN, TRAK1, TRIM5, TRPC1, TRPC3, TRPC4, TRPS1, TRRAP, TTC17, TTF2, TTN, TYRO3, UBE2O, UBE3B, UBE4B, UBR4, UGGT2, UNC13B, UNC13D, UNC5A, UNKL, USP11, USP35, USP42, USP45, USP49, USP6, UVRAG, VPS13A, VPS50, WDR47, WNK2, WNK3, XK, YY1AP1, ZBTB37, ZC3H12B, ZC3H13, ZCCHC12, ZDBF2, ZFC3H1, ZFHX3, ZFHX4, ZFP30, ZIC3, ZIC4, ZNF248, ZNF318, ZNF37A, ZNF391, ZNF429, ZNF445, ZNF483, ZNF496, ZNF625, ZNF667, ZNF688, ZNF692, ZNF780B, ZNF81, ZNF875, ZSCAN29

Column: mmc4.xlsx-DEDGs-Unnamed_6
Genes (425): ABL2, ACE, ACIN1, ADAM22, ADAMTS14, ADAMTS7, ADAMTS8, ADAMTS9, ADCY5, AGAP2, AHNAK, AKAP11, AKAP6, AKAP9, ALDH1A2, AMPD2, ANKRD26, ANO2, APBB1, ARHGAP42, ARID1B, ARMC5, ARMC8, ARSG, ATF7, ATF7IP, ATM, ATP2B2, ATP7A, ATRX, ATXN2, ATXN7, AVL9, B4GALNT3, BAIAP3, BCL11A, BCL6B, BCORL1, BIN1, BIN2, BLTP3A, BPTF, BRCA2, BRIP1, BTBD3, BUB1B, C1QTNF6, C3, CACNA1A, CACNA1C, CACNA1E, CACNB3, CAMK1D, CASP1, CBFA2T2, CCDC120, CCNE2, CD163, CD209, CDH23, CDKN1A, CELSR1, CEP170, CEP350, CHD7, CHD8, CHD9, CHEK1, CHEK2, CHM, CHN2, CHST5, CITED1, CLASP2, CLOCK, CLSTN3, CLYBL, COL11A1, COL16A1, COL1A2, COL28A1, COL3A1, COL6A3, CPS1, CPSF6, CRELD1, CRTAC1, CRTC2, CTHRC1, CX3CR1, CXCL12, CYP46A1, DAB2IP, DAPK1, DDX11, DENND2C, DIS3, DMD, DNAH1, DNAH17, DNAH9, DNAJC4, DOCK3, DOCK8, DPYD, DSP, DST, DYNC1I1, DZIP1L, ECE2, EGFR, ELAPOR2, ELK3, ELMO2, ELOVL7, EML2, EML5, ENG, EP400, EXPH5, FADS3, FAM193A, FAM234B, FAT3, FBXO31, FCHO2, FGFR4, FLNA, FLNB, FOXJ2, FOXN3, FOXO1, FREM2, FRMD6, FUS, GAD1, GAL3ST4, GALNT13, GIGYF2, GOLGA3, GON4L, GPRASP3, GREB1, GRIPAP1, GTF3C1, HCK, HERC1, HFE, HHIPL1, HLA-DMB, HLA-DOA, HMOX1, HSPG2, HUWE1, IDH1, IFT172, IFT38, IGHMBP2, IL15RA, IL16, INO80B, INPP5J, ISLR, ITGB4, ITGB8, ITSN1, ITSN2, JAG1, JAK3, JMY, KCTD7, KDM5C, KDM6A, KDM6B, KIAA0232, KIDINS220, KIF15, KIF5C, KIT, KPNA2, LAS1L, LGI2, LGR6, LHFPL3, LIMK2, LLGL2, LMO7, LRP11, LRRC56, LRRK1, LTBP1, MACF1, MAGI1, MAP2K3, MAP4K2, MAPKBP1, MARF1, MAST4, MDM4, MED12L, MFSD2A, MICAL2, MIGA1, MLH3, MMP19, MON1B, MPP7, MRE11, MTCP1, MTHFD1L, MTHFR, MTSS1, MUTYH, MYBBP1A, MYCBP2, MYH11, MYLK4, MYO18A, MYO1B, MYO9A, NAAA, NALCN, NAP1L2, NBEA, NBPF9, NCALD, NCKAP5, NCOA1, NDRG1, NDUFV2, NEB, NEDD1, NEDD4L, NELL2, NEU4, NFATC4, NICN1, NLRC5, NOTCH3, NPAS3, NPR2, NR2C1, NSUN5, OBSCN, ODF2L, OSBP2, OTUD4, P4HTM, PANX2, PAOX, PAQR4, PARG, PC, PCBP3, PCCA, PCDH15, PCDH19, PCDH7, PCDHB13, PCDHGA2, PCLO, PCNX1, PCNX2, PDE3A, PDE4B, PDE4DIP, PDGFRA, PDGFRB, PEG3, PFKM, PGLS, PHF12, PIK3CA, PLB1, PLCG2, PLCXD3, PLEC, PLEKHG1, PLEKHG2, PLXNB2, PLXNB3, PNMA8A, POLE2, POPDC2, PPFIA4, PPFIBP1, PPIC, PPL, PPP4R2, PPP4R3A, PSMB8, PTCD2, PTEN, PTPRB, PTPRC, R3HDM2, RABGEF1, RALGDS, RB1CC1, RBBP6, RBMS3, REEP6, RELN, RGS12, RIF1, RILP, RNF111, ROCK2, RPL36A, RPN2, RUFY2, RYR3, SAMSN1, SBF1, SCAMP5, SCYL1, SDC2, SECISBP2L, SEL1L3, SEMA3C, SF1, SGK1, SGSH, SH2D3C, SKP2, SLC12A2, SLC44A3, SLC4A5, SMARCD2, SMG1, SNTB1, SNX18, SNX7, SOX4, SPOCK3, SPTBN1, SPTLC3, SRPK1, SRPK3, SRRM1, SSR2, ST6GAL2, STAB1, STARD4, STARD8, STXBP1, STXBP5, SUPT6H, SURF4, SYNE1, SYT13, TAF1, TAL1, TBC1D8, TBXAS1, TEAD1, TET3, THOC2, TIAM2, TLE4, TMTC1, TNK2, TNRC18, TNXB, TP53, TPD52, TRAF2, TRAK1, TRIM13, TRIM33, TRIP10, TRPS1, TRRAP, TSC2, TTLL7, TTN, TUBA4A, TYK2, UBR4, UGGT2, UNC13A, UPF1, URGCP, USP35, USP6, UTRN, VAMP5, VARS2, VAV2, VPS8, VWF, WDR1, WDR90, WIPF1, WNK2, YY1AP1, ZBTB4, ZBTB44, ZC3H11A, ZCCHC2, ZDBF2, ZDHHC8, ZIC1, ZNF142, ZNF181, ZNF23, ZNF233, ZNF285, ZNF407, ZNF429, ZNF493, ZNF496, ZNF518B, ZNF540, ZNF544, ZNF57, ZNF609, ZNF618, ZNF638, ZNF646, ZNF658, ZNF721, ZNF776, ZNF814, ZSCAN18

Column: mmc5.xlsx-Astrocytoma-Network_of_DEDGs_in_astrocytoma_subtype_of_LGG
Genes (117): ABL2, AHNAK, ANKRD28, ANTXR1, ANXA1, APBB2, BICD2, BIN1, BIRC6, BMP1, C1QTNF1, CACNA1A, CDHR1, CDK11B, CEP170, CHEK2, CHST15, COL4A5, DAPK1, DDX5, DHX16, DIP2A, DLG4, DNAJC7, DNMT3A, EGFR, ELF3, ERC2, FAM120C, FAM78A, FBXW7, FLNB, FUBP1, GRIN2C, HERC2, HLA-A, HLA-C, HNRNPH1, IFI16, IFRD2, INF2, ITGB4, KALRN, KDM6A, KIF13B, KIF24, KIF26B, KIF7, LAT, MAML3, MAX, MDC1, MED23, MICAL3, MLLT3, MUC1, MYO18A, MYO5A, NBEAL2, NCOA6, NCOR1, NFATC1, NFATC4, NKRF, NOTCH1, NPAS3, OBSCN, OBSL1, OGT, PCDHA4, PDIA6, PELP1, PFKFB3, PI4KA, PIK3CA, PIK3R1, PLBD2, PLCG2, PLXNB3, PTPRD, RBPJ, RPS6KA1, RUNX2, SCN2A, SEC16A, SENP2, SESN3, SETD2, SHFL, SKP2, SMC6, SMTN, SPAG8, SPTAN1, SPTB, SPTBN2, SPTBN4, SRRM1, SYNE1, TAGLN2, TEAD1, TET2, TP53, TPM2, TTLL3, TTN, UNC13A, UNC13B, UPF3A, USP15, USP16, USP20, UTRN, VAV1, WDR24, WDR27, ZFAND2B

Column: mmc5.xlsx-Astrocytoma-Unnamed_1
Genes (118): ABL2, ADAM22, AHNAK, AKAP9, ANK1, ANK3, ANKHD1, ANKRD44, ANKS1A, ANXA1, ARHGEF10L, ARHGEF11, ARHGEF2, ASNS, ATRX, BIRC6, CACNA1A, CAMSAP1, CCDC136, CCNG2, CDC14A, CDC14B, CEP170, CEP97, CIT, CLIP1, COBL, DAPK1, DDX5, DEPDC5, DLG4, DNMT3B, EGFR, EPB41L3, EPHA3, FBXW7, FLNB, FLYWCH1, HCK, HECW1, HERC2, HLA-C, IFI16, INCENP, ITGA3, ITGB4, ITPR2, JAG1, JMJD6, KDM6A, KIF1A, KIF3A, KIF7, LLGL2, LTBP1, MAPK9, MAPKAPK5, MAST1, MAST3, MAX, MDC1, MED23, MKNK2, MPP7, MYCBP2, MYH11, MYH14, MYO18A, NCOR1, NEB, NEDD4L, NFATC1, NFX1, NOTCH1, OBSCN, OBSL1, OGT, PCLO, PDK3, PELP1, PIK3CA, PIK3R1, PLCH1, PLOD1, POU2F1, PROM1, PSMC6, PTPRB, RBPJ, RGPD3, RNF8, RNGTT, RUNX2, RUNX3, SCIN, SEC16A, SELPLG, SH2D3C, SH3BP2, SP100, SPEN, SPTB, SPTBN2, SRRM1, SYNE1, SYTL4, TP53, TP53BP1, TSC2, TTN, TYRO3, UNC13A, USP15, VAV1, VPS13C, WASF3, WDR24, ZNF638

Column: mmc5.xlsx-oligoastrocytoma-Network_of_DEDGs_in_oligoastrocytoma_subtype_of_LGG
Genes (73): AMOT, ANAPC7, ASPNAT, ASPSCR1, ATE1, ATXN2L, AURKC, AXL, BARD1, C11orf68, CEP135, CHEK2, CNTN4, DNAJC7, EGFR, EP400, EPHA4, EWSR1, FLNB, FMR1, GAS6, GK, GLIS3, GRIK2, GTF2H4, HDAC6, HIPK1, HK1, HLA-DMB, HNRNPL, INF2, ITSN1, KIF13B, KIF26B, LATS2, LRIG3, MAML1, MAML3, MAP3K3, MAPK8, MYO18A, MYO5A, NCKAP5, NEB, NEDD1, NLGN3, NOTCH1, OGA, PCLO, PDHA1, PDLIM7, PDXDC1, PIK3R1, PLCG2, PTPRD, PTPRK, QKI, RAPGEF6, RARG, RTEL1, SETD2, SH3GL3, SLC9A1, SMAD3, SMAD9, SYNM, TACC2, TGFBR2, TP53, TTYH3, UTRN, VAV2, VSIG4

Column: mmc5.xlsx-oligoastrocytoma-Unnamed_1
Genes (73): ACOT9, ADAMTS2, AMOT, ARHGAP32, ARID1B, ATRX, AURKC, AXL, BARD1, CCDC88C, CHD5, CIC, COBL, CTTN, DDX5, DLG1, DNAJC7, EGFR, ETV3, EWSR1, FADS2, FAT1, FAT3, FLNB, HDAC6, HECW1, HELLS, HIPK1, HNRNPL, IDH3B, ITPRID2, KIAA1328, LATS2, LRIG3, MAML1, MAPK8, MARK2, MYBBP1A, MYH11, MYO18A, NCOR1, NEDD4, NGEF, NOTCH1, NOTCH3, NRXN3, NSUN5, OGT, PCBP4, PDLIM7, PIAS3, PIK3R1, PLCH1, PREX1, PTPRF, REPS1, SBF1, SCMH1, SH2D3C, SH3GL3, SMAD3, SMAD9, SMCHD1, SYNJ1, TDRD3, TEAD1, TP53, TPM1, VAV2, VPS13C, VSIG4, WDR1, WDR33

Column: mmc5.xlsx-oligodendroglioma-Network_of_DEDGs_in_oligodendroglioma_subtype_of_LGG
Genes (99): ADAMTSL4, ARHGAP25, ATF7IP, ATP2B2, BNIP2, BPTF, BRF1, BRSK2, CADM1, CDK16, CHEK2, CHST15, CIZ1, CRY2, CUL4A, DCC, DDIT3, DDR2, DDX17, DIP2A, EDA, EGFR, EIF2B4, EPB41L3, ESR2, F8, FBRS, FLNB, FNBP1, FUBP1, GFAP, HCLS1, HDAC6, HK1, IDH2, IFRD2, ITSN1, JAG1, JMJD1C, KIF24, LATS2, LRRK1, MAML3, MAP3K4, MAPK8IP3, MAX, MED23, MPHOSPH8, MYBBP1A, NAV3, NCOA6, NLGN3, NOP2, NOTCH1, NPAS3, NT5DC2, OBSCN, PCDH7, PCDHA7, PDGFA, PDHA1, PHGDH, PI4KA, PIK3R1, PLCB1, PLCB2, PNKP, PRKAA1, PRKD1, PTK2B, PTPRJ, PTPRK, RAF1, RALGDS, RASA1, RBM47, RBPJ, RIC3, RPF2, RPS6KA4, RUNX2, SCN2A, SEC23A, SETD2, SH3KBP1, SNRNP40, SPTBN2, SYK, SYNJ1, TCOF1, TEAD1, TET2, TIAM1, TP53, VAV1, VDAC2, VPS13A, ZMYM6, ZNF638

Column: mmc5.xlsx-oligodendroglioma-Unnamed_1
Genes (101): ADAMTSL4, ADARB1, AGAP2, AKAP13, AMOT, ANK1, ANK3, ARHGEF10L, BRD8, BTN2A1, CAMK2D, CBLB, CDC14B, CDK16, CEP97, CIC, CIZ1, CNTLN, CNTN1, COL3A1, COL4A1, CPS1, CTNNA2, CUL4A, CUL7, DDX17, DLG2, DLG3, DNMT3A, DOT1L, ECE1, EGFR, EIF2B4, EPB41L3, ERCC1, ESR2, FAM124B, FLNB, FNBP1, GFAP, GPM6B, GRB10, HCK, HDAC6, HERC3, JAG1, JAK3, KLC1, KLHL13, LIG3, LRIG3, MAP2K3, MAP3K4, MARK2, MAST3, MAX, MBD1, MED23, MED24, MYBBP1A, NCOR1, NOP2, NOTCH1, NOTCH3, NUAK1, OGT, OTUD5, PHGDH, PIK3CA, PIK3R1, PLCH1, PNKP, PPHLN1, PRKAA1, PRKCG, PSMD5, PTK2B, RAF1, RASA1, RBPJ, REPS1, RUNX2, SEC23A, SH3KBP1, SMARCD2, SNRNP40, SYK, SYNJ1, TCOF1, TP53, TP53BP1, TRIO, UBE4B, ULK2, UNC13A, UNC13B, USH2A, VAV1, VPS13C, VWF, ZNF638

Column: mmc5.xlsx-classical-Network_of_DEDGs_in_classical_subtype_of_GBM
Genes (73): AHNAK2, AKAP9, ANK2, ATAD3B, ATP13A2, ATP2B2, ATR, BPTF, CANT1, CARD6, CCDC68, CCDC8, CDC42BPB, CDK5RAP2, CDYL2, CKB, COL3A1, COL4A1, DGKZ, DNA2, DTNB, EGFR, ELMO1, EP400, EPB41, ERN1, FKBP8, FLNA, GTSE1, HUWE1, ITSN1, JMJD6, KIDINS220, KIF26B, KLF10, MAML1, MAP3K7, MDC1, MECOM, MIB2, MITF, MYO18A, MYO1B, NAIP, NCOR1, NEURL4, NF1, NLRP3, NPM1, NR4A1, NRF1, OBSCN, PAWR, PDHA1, POLR2A, PTCH1, PTPRD, RASA1, RPS6KA3, SCN3A, SERPINA1, SETD2, SFI1, SPTAN1, SRRM2, STEAP2, STRN3, TEAD1, THBS1, TP53, TTN, VAV1, YEATS2

Column: mmc5.xlsx-classical-Unnamed_1
Genes (82): ABI3, ACTN1, AKAP9, ANK1, ARHGAP21, BASP1, BRD8, CCDC8, CEP97, CKB, COL5A1, DLG1, DNMT3B, DOCK5, DST, EDIL3, EGFR, EIF1AX, EPB41, EPB41L3, EPHB2, ERC1, FKBP8, FLNA, FOXJ2, GSDMB, GTSE1, HCK, HDAC6, HEY2, HHIP, HUWE1, INTS10, KCNH2, KCNQ1, KIF1A, KRT18, LAMA1, LLGL2, LRIG1, LRP2, MACF1, MAP3K7, MDC1, MYH11, MYH14, MYLK, MYO18A, MYO1B, NCOR1, NFATC1, NPM1, NR4A1, NRP1, NSD1, NUP153, OBSCN, OSMR, PALM, PHRF1, PIAS3, PIK3CA, PLCH1, PLEKHA5, POLR2A, PTK6, RADIL, RASA1, RBBP8, RNF38, SRF, ST3GAL6, STX7, TCF3, THBS1, TNS1, TP53, UBR4, ULK2, VAV1, XK, ZAP70

Column: mmc5.xlsx-Mesenchymal-Network_of_DEDGs_in_mesenchymal_subtype_of_GBM
Genes (167): ACTN1, AHNAK2, ALDH1L2, ANK2, APBB1, ARHGAP25, ASXL1, ATF7IP, ATM, ATP13A2, AXL, BARD1, BRD4, BRSK1, BRWD1, CADPS, CDH5, CDYL2, CEP350, CHGB, CKAP5, CNTLN, COL1A1, CPT1A, CTBP2, DDX17, DHX30, DLG4, DOCK2, DST, EGFR, EHMT2, EIF3L, ELMO1, EP400, EPB41L3, EPHB1, ERCC6L, ESR1, ETV5, F13A1, FBLIM1, FBXL19, FLI1, FLNA, FLNB, FN1, FXR2, GAK, GIGYF2, GLS, GPRASP2, GRIA2, HCK, HCLS1, HEATR3, HERC1, HERC2, HMCN1, HSPG2, HUWE1, ICAM1, IFI16, ITGA4, ITGB2, ITPR1, ITSN1, KALRN, KIF13A, KIF1A, KIF21A, KIF7, KIT, KRAS, LAIR1, LRP8, LRRK1, LSM14B, LYST, LZTR1, MAML3, MATN2, MBD1, MCM2, MDC1, MIA3, MUS81, MYSM1, NBEAL2, NEB, NF1, NFX1, NIPBL, NOL9, NOP56, NRXN1, OBSCN, OGG1, OGT, PASK, PDE4DIP, PEG3, PHF12, PHF8, PIK3CA, PLAG1, PLB1, PLCB1, PLCG2, PLD2, PLEC, PRP4K, PRR12, PTEN, PTK2B, PTPN6, PTPRB, PTPRD, PTPRZ1, PUM1, PYGB, RAI1, RBM47, RELN, REPS2, RGPD3, SEC16A, SERPINA1, SETD2, SHANK3, SIPA1L1, SIRT5, SLMAP, SMAD3, SMARCA4, SMG5, SOCS5, SPATS2L, SPRY4, SPSB1, SPTBN1, SRGAP3, STAMBPL1, SYNE1, TNKS, TP53, TPRN, TRAK1, TRIM5, TRPC1, TRPC3, TRRAP, TTN, UBE2O, UBE4B, UBR4, UNC13B, USP11, USP45, USP49, UVRAG, VPS13A, ZFC3H1, ZIC3, ZNF318, ZNF483, ZNF496
